Paper: PMC12357864 (part 3 of 4)
Gene lists read by software from the paper's tables and supplementary files (Rummagene). Names were converted to human gene symbols, whatever the organism studied; row order is not kept.

Column: 41467_2025_63075_MOESM12_ESM.xlsx-H_EVGpro_EV_GPEP_libDIA-Genes
Genes (635): A2M A4GALT ABHD14A ABO ACE ACE2 ACP2 ACP3 ACP5 ACTB ACTG1 ACTN4 ADAM10 ADAM17 ADAM28 ADAM7 ADAM9 ADAMTS1 ADAMTS17 ADAMTSL1 ADGRG1 ADGRG2 ADGRG6 AEBP1 AGPAT1 AGRN AHSG ANGPT1 ANGPTL4 ANKRD11 ANO6 ANO7 ANOS1 ANPEP ANTXR1 AOC1 APCS APLP2 APMAP APOB APOD APOH APOM APP ARSG ARSK ASAH1 ASPH ASTN1 ATP1B1 ATP1B3 ATP6AP1 ATRN AZGP1 AZU1 B4GALT4 B4GALT5 B4GAT1 BCAM BCAN BDNF BGN BMP1 BPIFB1 BPNT2 BSG BSPH1 BST2 BTD BTN3A3 C1GALT1C1 C1QTNF1 C1QTNF2 C1R C1RL C1S C2 C4A C9 CACNA2D1 CADM1 CALR CALU CAMK2D CANT1 CCN3 CD109 CD177 CD36 CD38 CD44 CD46 CD47 CD55 CD58 CD59 CD63 CD74 CD82 CDC50A CDCP1 CDHR1 CELSR2 CES5A CFH CFHR3 CGA CHGB CHST11 CHST12 CHST14 CILP2 CLIC1 CLN5 CLPSL1 CLSTN3 CLTC CLU CLUL1 CNTN3 CNTN4 CNTN6 CNTNAP2 COL18A1 COL6A1 COL6A2 COL9A1 COLEC12 COMP CP CPAMD8 CPB2 CPE CPM CPN2 CPO CPQ CPVL CPXM2 CPZ CREG1 CRIM1 CRISP1 CRISP3 CRLF1 CRTAP CSF1 CST6 CTBS CTSA CTSB CTSC CTSD CTSF CTSH CTSL CTSO CTSV CTSZ CUBN CXADR CYB5R3 DAG1 DCBLD1 DCN DEFB104A DEFB121 DEFB129 DEFB132 DGCR2 DKK3 DMBT1 DNASE2 DPEP1 DPEP3 DPP4 DPP7 DSC2 ECE1 ECM1 ECM2 EDIL3 EEF1A1 EFEMP2 EGF ELSPBP1 EMILIN3 EMP1 ENPP3 ENPP4 ENPP5 ENTPD3 ENTPD5 EPHB2 ERAP1 ERLEC1 ERO1A ERO1B ERV3-1 EVA1C EXT2 EXTL2 F11 F2 FAM20C FAM3B FAM3D FAT1 FAT2 FBLN1 FBLN2 FBLN7 FCGBP FCGRT FCRLB FGFR3 FGL2 FKBP9 FLNB FMOD FN1 FOLH1 FOLR1 FREM1 FST FSTL1 FSTL4 FTH1 FUCA1 FUCA2 FURIN FUT2 FUT3 FUT6 GAA GALC GALNT1 GAPDH GAS1 GAS6 GASK1B GBA1 GCNT2 GDF11 GDF15 GDPD2 GFRA2 GGT1 GLA GLB1 GLB1L GLCE GLG1 GLMP GLT8D1 GNPTG GNS GOLM1 GP2 GPC1 GPC3 GPR107 GREM2 GRN GUSB GXYLT1 H6PD HEXA HEXB HHIPL2 HLA-A HLA-B HP HPSE HPX HRG HS3ST1 HS6ST1 HSP90B1 HSPA13 HSPA8 HSPG2 HYOU1 ICOSLG IDS IDUA IFNAR1 IFNAR2 IGF2R IGFALS IGSF3 IL17RA IL33R IL36R IL4I1 IL6ST IQGAP2 ITFG1 ITGAV ITGB1 ITIH2 ITIH4 ITIH5 ITLN1 ITM2B IZUMO4 JCHAIN KAZALD1 KCNN4 KCP KIAA0319L KL KLK11 KLK2 KLK3 KNG1 KREMEN1 KRT1 LAMA1 LAMA2 LAMA3 LAMA4 LAMA5 LAMB2 LAMC1 LAMC2 LAMP1 LAMP2 LARGE1 LCAT LCN2 LDLR LEFTY2 LFNG LGALS3BP LGI2 LGMN LIFR LIPA LIPG LIPH LMAN2 LOC102724197 LOXL4 LPL LRG1 LRP1 LRP11 LRP12 LRP2 LRRC37A2 LSAMP LTBP1 LTBP3 LTF LUM M6PR MAMDC2 MAN1A1 MAN2A1 MAN2A2 MAN2B1 MAN2B2 MANBA MATN2 MATN4 MBTPS1 METTL9 MFAP4 MFGE8 MGAM MGAT4B MGAT5 MIA3 MINPP1 MME MMRN2 MPO MPZL1 MPZL2 MRGPRF MSLN MST1 MSTN MUC15 MUC5B MUC6 MXRA5 NAGA NAGLU NAXD NBL1 NCR3LG1 NCSTN NDST1 NDST2 NELL1 NEO1 NEU1 NHLRC3 NID2 NOMO3 NOP56 NPC2 NPTX2 NPTXR NRCAM NRP1 NRXN3 NTN1 NTN4 NXPE3 OAF OLFM4 OLFML3 OPCML ORM2 OS9 OSMR P3H1 P3H4 P4HA1 P4HTM PAEP PAPPA PAPPA2 PBXIP1 PCDH7 PCDHGB4 PCDHGC3 PCSK5 PCYOX1 PDGFC PDGFRL PGAP6 PHB2 PIGR PIGT PIP PKDCC PLA1A PLA2G15 PLA2G3 PLAT PLAUR PLBD1 PLBD2 PLD3 PLG PLOD1 PLOD2 PLOD3 PLPP1 PLTP PLXNB2 PODXL POFUT2 POGLUT1 PON1 PON2 PON3 PPIB PPIC PPT1 PPT2 PRCP PRELP PRNP PROC PROM1 PROM2 PRSS22 PRSS23 PRSS35 PRSS8 PSAP PTGDS PTGFRN PTGS2 PTPRD PTPRF PTPRJ PTPRK PTPRM PTPRS PTTG1IP PVR PXYLP1 QPCT QSOX1 RAB1A RAB2A RAB4B RAET1G RARRES1 RCN1 RFNG RNASE1 RNASET2 RTN4RL1 SBSPON SCARB2 SCGB2A1 SCPEP1 SCUBE2 SEL1L SELENOP SEMA3C SEMA3F SEMA4A SEMA4D SEMA6D SEMG2 SERPINA1 SERPINA3 SERPINA4 SERPINA5 SERPINC1 SERPING1 SERPINI1 SEZ6L2 SFTPA2 SHH SIAE SIDT1 SIL1 SLC15A2 SLC26A2 SLC28A3 SLC39A6 SLC3A2 SLC44A1 SLC44A2 SLC44A4 SLC5A1 SLC6A14 SLCO2A1 SLIT2 SLIT3 SLITRK2 SMPD1 SMPDL3A SMPDL3B SNED1 SOD3 SORL1 SORT1 SPACA1 SPARCL1 SPINK2 SPINK8 SPINT2 SPINT4 SPOCK2 SPPL2A SPRING1 SRPRA SSR2 ST14 ST3GAL1 ST3GAL2 ST3GAL4 ST6GALNAC6 STEAP4 STT3A SUMF2 SUN1 SUN2 SYPL1 TF TFPI2 TFRC TGFB1 TGFBR2 TGFBR3 TGM4 THBS1 THBS2 THBS3 THBS4 THSD4 TIMP1 TINAGL1 TLL2 TLR2 TM2D3 TM9SF3 TMED4 TMEFF2 TMEM59 TMEM63A TMEM87A TMPRSS12 TMPRSS2 TNC TNFSF13 TOR1A TOR1AIP2 TOR1B TOR2A TOR4A TPBG TPP1 TPST1 TPST2 TPT1 TSPAN1 TSPAN13 TSPAN3 TSPAN6 TSPAN8 TSPAN9 TTC17 TUBA3C TUFM TWSG1 TXNDC15 TXNDC16 UGGT2 UMOD UNC5C USO1 VSIG10L VSIR VTCN1 VTN VWA1 VWF WFDC13 WFDC2 WFDC9 WNT5A XYLT1 ZDHHC5 ZPBP

Column: 41467_2025_63075_MOESM13_ESM.xlsx-A_EVGpro_EV_PRO-Genes
Genes (1738): A2M A4GALT AACS AAGAB AAMDC AARS1 AARSD1 ABCF3 ABCG2 ABHD14A ABLIM1 ABLIM3 ABRACL ABRAXAS2 ACAT1 ACAT2 ACE ACE2 ACIN1 ACLY ACOT7 ACP1 ACP2 ACP3 ACP5 ACR ACRBP ACRV1 ACSL1 ACSS2 ACTA2 ACTB ACTBL2 ACTG1 ACTN1 ACTN4 ACTR10 ACTR1A ACTR1B ACTR2 ACTR3 ADAM10 ADAM15 ADAM28 ADAM7 ADAM9 ADAMTS1 ADAMTS5 ADAMTSL2 ADGRG1 ADGRG6 ADH5 ADPGK AFAP1L2 AGL AGPAT1 AGR2 AGRN AGT AHCY AHCYL1 AHSA1 AHSG AIMP1 AK1 AKAP3 AKAP4 AKAP7 AKR1A1 AKR1B1 AKR7A2 ALAD ALB ALDH1A1 ALDH1A2 ALDH1A3 ALDH1L1 ALDH7A1 ALDH9A1 ALDOA ALDOC ANG ANGPT1 ANGPTL4 ANKRD28 ANOS1 ANP32A ANPEP ANXA1 ANXA11 ANXA13 ANXA2 ANXA3 ANXA4 ANXA5 ANXA6 AOC1 AP1B1 AP1G1 AP1M1 AP1M2 AP2A1 AP2A2 AP2B1 AP2M1 AP2S1 AP3B1 AP3D1 APCS APEH APLP2 APMAP APOA1 APOA2 APOA4 APOBEC3C APOC3 APOD APOE APP APPL2 APRT ARAF ARCN1 ARF3 ARF4 ARF5 ARF6 ARHGDIA ARHGEF26 ARHGEF37 ARL3 ARPC1A ARPC1B ARPC2 ARPC3 ARPC4 ARPC5 ARRDC1 ARSA ASAH1 ASPH ASRGL1 ASS1 ASTN1 ATG3 ATG4B ATIC ATL3 ATOX1 ATP5F1A ATP5F1B ATP6AP1 ATP6AP2 ATP6V1A ATP6V1B2 ATP6V1E1 AXL AZGP1 B2M B3GAT3 B3GNT9 B4GALT1 B4GALT4 B4GAT1 BABAM1 BABAM2 BAG5 BAIAP2 BANF1 BCAM BCAN BDH2 BGN BKGD BLVRA BLVRB BMP1 BMP7 BMP8B BOLA2 BPNT1 BPNT2 BRK1 BROX BSG BSPH1 BTD BTF3 BTF3L4 BZW1 C1GALT1 C1GALT1C1 C1QTNF1 C1R C1RL C1orf50 C3 C4B C9 CA11 CA14 CA2 CA4 CA6 CAB39 CAB39L CABYR CACYBP CALM1 CALR CALU CAMK2D CAMK2G CAMP CAND1 CANT1 CANX CAP1 CAPG CAPN1 CAPN2 CAPN5 CAPNS1 CAPS CAPZA1 CAPZA2 CAPZB CARHSP1 CARMIL1 CARS1 CARTPT CASP6 CBR1 CCDC112 CCDC6 CCDC80 CCN1 CCN3 CCN5 CCT2 CCT3 CCT4 CCT5 CCT6A CCT7 CCT8 CD109 CD177 CD2AP CD38 CD44 CD59 CD63 CD74 CD81 CDC37 CDC42 CDH1 CELSR2 CERT1 CES5A CFB CFD CFL1 CHGB CHID1 CHMP1B CHMP4B CHMP5 CHPF CHST11 CHST12 CHST14 CIAO1 CIB1 CILP2 CKAP4 CKAP5 CKB CLASRP CLEC3A CLGN CLHC1 CLIC1 CLIC3 CLIC4 CLMN CLN5 CLSTN1 CLSTN2 CLSTN3 CLTC CLU CMBL CMPK1 CNDP2 CNP CNTN3 COASY COL11A2 COL12A1 COL18A1 COL4A1 COL4A2 COL4A5 COL4A6 COL6A1 COL6A2 COL8A1 COL9A2 COLEC12 COMP COMT COPA COPB1 COPB2 COPE COPG1 COPS2 COPS4 COPS6 COPS7A COPZ1 CORO1B CP CPAMD8 CPB2 CPD CPE CPM CPNE3 CPNE4 CPQ CPVL CPXM1 CPZ CRABP2 CRACR2A CRIM1 CRIP2 CRISP1 CRISPLD2 CRLF1 CRTAC1 CRTAP CRYAB CRYL1 CRYM CRYZ CSE1L CSF1 CSGALNACT1 CSNK2A1 CSNK2A2 CSNK2B CSRP1 CST3 CST4 CSTA CSTB CTBS CTH CTNNA1 CTNNB1 CTPS1 CTPS2 CTSA CTSB CTSC CTSD CTSF CTSH CTSL CTSO CTSS CTSZ CTTN CUL3 CUL4B CUL5 CUTA CUTC CXCL12 CYB561 CYB5R1 CYB5R2 CYB5R3 CYFIP1 CYLC1 CYRIB CZIB DAG1 DARS1 DAZAP1 DBNL DCN DCPH1 DCTN1 DCTN2 DCTN3 DCTN4 DCTN6 DCXR DDAH1 DDB1 DDOST DDRGK1 DDT DDX1 DDX19A DDX23 DDX39A DDX3X DDX6 DEFA1 DEFB1 DEFB106A DEFB121 DEFB127 DEFB129 DEFB131B DENR DHFR2 DHX9 DIABLO DIPK2A DIRAS2 DMBT1 DNAJA1 DNAJA2 DNAJA4 DNAJB1 DNAJB11 DNAJB9 DNAJC10 DNAJC3 DNASE1 DNASE1L3 DNASE2 DNM2 DNPEP DOP1B DPCD DPP3 DPP4 DPP7 DPYSL2 DPYSL3 DRG2 DSC1 DSG1 DSTN DYNC1H1 DYNC1I2 DYNC1LI1 DYNLL1 DYNLRB1 DYNLT1 DYNLT3 ECM1 ECPAS EDA EDDM3A EDDM3B EEF1A1 EEF1A2 EEF1B2 EEF1D EEF1E1 EEF1G EEF2 EFEMP1 EFEMP2 EFHD2 EFNA1 EFTUD2 EGF EHD1 EHD4 EIF1 EIF1AY EIF2A EIF2B1 EIF2B2 EIF2B5 EIF2S1 EIF2S2 EIF2S3 EIF3A EIF3B EIF3CL EIF3D EIF3E EIF3F EIF3G EIF3I EIF3J EIF3K EIF3L EIF3M EIF4A1 EIF4A2 EIF4E EIF4G1 EIF4G2 EIF5 EIF5A EIF5B EIF6 ELOB ELOC ELSPBP1 EMC7 EMILIN2 EML2 ENAH ENO1 ENO2 ENOPH1 ENOSF1 ENPP3 ENPP4 ENTPD5 ENTPD6 EPDR1 EPHX2 EPRS1 EPS8L2 ERAP1 ERLEC1 ERO1A ERO1B ERP29 ERP44 ESD ESPN ETF1 EWSR1 EXTL2 EZR F11R F2 F9 FABP5 FAF1 FAH FAM120A FAM171A1 FAM177A1 FAM3B FAM3C FAM3D FARSA FARSB FASN FAT2 FBLN1 FBLN2 FBLN5 FBLN7 FBP1 FCGBP FCGRT FCRLB FCSK FDPS FHL1 FKBP15 FKBP4 FLG FLG2 FLNB FMOD FN1 FNBP1L FNTA FREM1 FSTL1 FSTL4 FTH1 FUCA1 FUCA2 FUT3 FUT6 FUT8 G3BP2 G6PD GAA GALC GALK1 GALM GALNT1 GALNT12 GALNT18 GALNT2 GALNT3 GALNT4 GALNT6 GALNT7 GANAB GAPDH GAPDHS GART GAS1 GAS6 GASK1B GBA1 GC GCA GCLC GCNT2 GDF15 GDI1 GDI2 GET3 GFPT1 GFRA2 GFUS GGCT GGH GGPS1 GGT1 GINM1 GLA GLB1 GLB1L GLCE GLG1 GLIPR2 GLO1 GLOD4 GLRX GLRX3 GLT8D1 GLUL GMDS GMPPA GMPPB GMPR GMPR2 GNAI2 GNAO1 GNB1 GNB2 GNG12 GNG5 GNL1 GNMT GNPNAT1 GNPTG GNS GPC1 GPC3 GPC4 GPC6 GPD1L GPHN GPI GPRC5B GPS1 GPX1 GPX4 GRB2 GREM1 GREM2 GRHPR GRN GSN GSPT1 GSR GSTK1 GSTM1 GSTM2 GSTM3 GSTM4 GSTO1 GSTP1 GSTT2 GSTZ1 GTPBP1 GUSB GYG1 GYS1 H1-4 H1-7 H2AC1 H2AC4 H2AZ1 H2BC1 H2BC12 H3C1 H4C1 H6PD HABP2 HAGH HARS1 HBA1 HDDC2 HDHD2 HDLBP HEBP2 HEXA HEXB HGD HHIPL2 HINT1 HK1 HLA-A HLA-C HMGB2 HNMT HNRNPA2B1 HNRNPC HNRNPH1 HNRNPK HNRNPL HNRNPM HNRNPU HOMER2 HPRT1 HRG HS6ST1 HSD17B4 HSP90AA1 HSP90AB1 HSP90B1 HSPA13 HSPA1A HSPA1L HSPA2 HSPA4 HSPA4L HSPA5 HSPA8 HSPB1 HSPBP1 HSPG2 HSPH1 HTRA1 HUWE1 HYI HYOU1 IARS1 ICE1 IDE IDH1 IDI1 IDS IDUA IFI30 IFITM1 IFT25 IGBP1 IGF2R IGFBP2 IGFBP3 IGFBP4 IGFBP5 IGFBP7 IGL IGLL5 IGSF3 IL1R1 IL1RAP IL20 IL33R IL34 IL6ST ILF2 IMPA1 IMPDH2 INHBB INPP1 IPO5 IPO7 IQGAP1 IQGAP2 ISG15 ISYNA1 ITFG1 ITIH2 ITIH4 ITIH5 ITLN1 ITM2B ITPA IZUMO4 JCHAIN JMJD8 KARS1 KCNQ1 KCP KCTD14 KIAA0319L KIAA1549 KIF13B KIF21A KIF3B KIF5B KIF5C KLC2 KLHL10 KLK11 KLK2 KLK3 KNG1 KPNA1 KPNA2 KPNA4 KPNB1 KRAS KRT1 KRT10 KRT14 KRT16 KRT18 KRT19 KRT2 KRT5 KRT6A KRT7 KRT8 KRT9 KTN1 LAMA3 LAMA5 LAMB1 LAMB2 LAMC1 LAMP1 LAMP2 LANCL1 LAP3 LARGE1 LARS1 LBP LCMT1 LCN15 LCN2 LCP1 LDHA LDHC LDLR LEFTY1 LEFTY2 LFNG LGALS1 LGALS3 LGALS3BP LGMN LIPA LIPG LIPH LIPI LMAN1 LMAN2 LMLN LPL LPP LRG1 LRRC26 LRRC37A2 LRRC37B LRRC47 LSM2 LSM5 LSR LTA4H LTBP1 LTBP3 LTF LUM LXN LYN LYPLA1 LYZL6 LZTFL1 MACROH2A1 MAMDC2 MAN1A1 MAN1B1 MAN2A1 MAN2B1 MANBA MAP2K1 MAP2K4 MAPK1 MAPRE1 MAPRE2 MAT1A MAT2A MAT2B MATN2 MATN3 MATN4 MBTPS1 MCFD2 MCTS1 MDH1 MDK MEMO1 MESD METAP1 METAP2 METRN METRNL METTL9 MFAP4 MFGE8 MGAM MGAT1 MGAT2 MGAT4A MGP MIA3 MIF MINDY3 MINPP1 MLEC MLPH MME MMP15 MMP2 MMP7 MOB1B MOGS MPI MPST MSI2 MSLN MSMB MTAP MTHFD1 MTPN MUC5B MUC6 MVD MVP MXRA5 MYDGF MYH10 MYH14 MYH9 MYL12B MYL6 MYO1C MYO1D MYO3B MYO6 NAAA NACA NAE1 NAGA NAGK NAGLU NAMPT NANS NAP1L1 NAP1L4 NAPA NAPG NARS1 NAXD NAXE NBL1 NCKAP1 NDNF NDRG1 NDRG2 NDRG3 NDST1 NECTIN2 NEDD4L NEMF NEU1 NHERF1 NHLRC2 NIBAN1 NID1 NID2 NIT1 NIT2 NME1 NME3 NOMO2 NOTCH2NLB NPC2 NPDC1 NPEPPS NPLOC4 NPM1 NPNT NPR3 NPTX2 NPTXR NRCAM NRDC NRP1 NRXN1 NRXN3 NSF NSFL1C NT5C2 NTN1 NTN4 NUCB1 NUCB2 NUCLEOLIN NUDC NUDT2 NUDT4B NUDT5 NUDT9 NUP210 NUTF2 OAF OAS2 ODF1 ODF2 OGFOD3 OLA1 OLFM4 OLFML3 OPLAH ORM2 OS9 OSBP OSTF1 OTUB1 OVCH2 OXR1 OXSR1 P3H4 P4HB PA2G4 PABPC1 PACS1 PACSIN2 PAEP PAFAH1B1 PAFAH1B2 PAFAH1B3 PAICS PAIP1 PAK2 PALS1 PAM PAPPA PARD6G PARK7 PARP4 PATE1 PATE2 PATE4 PATJ PBDC1 PBXIP1 PCBD1 PCBD2 PCBP1 PCBP2 PCDH1 PCDH7 PCDHGB4 PCDHGB6 PCMT1 PCYT2 PDCD10 PDCD4 PDCD6IP PDGFA PDGFC PDGFRL PDIA3 PDIA4 PDIA5 PDIA6 PDLIM1 PDLIM5 PDXK PEA15 PEBP1 PEBP4 PFDN2 PFKFB2 PFKL PFKM PFKP PFN1 PFN2 PGAM1 PGC PGD PGK1 PGK2 PGLS PGLYRP2 PGM1 PGM3 PGP PGRMC1 PHGDH PHPT1 PI15 PIGR PIN1 PIP PIP4K2C PITHD1 PITPNA PKM PLA1A PLA2G15 PLA2G2A PLA2G3 PLA2G4A PLA2G7 PLAA PLAT PLBD1 PLBD2 PLG PLIN3 PLOD1 PLOD2 PLOD3 PLPBP PLPP1 PLS3 PLXDC2 PM20D2 PMM2 PMVK PNPO PODXL POFUT2 POMGNT1 PON1 PON2 PON3 PPA1 PPCS PPIA PPIB PPIC PPIL3 PPM1A PPM1B PPM1H PPME1 PPP1CB PPP1R11 PPP1R1B PPP1R7 PPP2CA PPP2CB PPP2R1A PPP2R2A PPP2R5D PPP3CA PPP3R1 PPP6C PPP6R1 PPP6R3 PPT1 PRADC1 PRCP PRDX1 PRDX2 PRDX3 PRDX4 PRDX5 PRDX6 PRELP PREP PRKACA PRKACG PRKAG1 PRKAR2A PRKCD PRKCI PRKCSH PRKD1 PRKRA PRLR PRMT1 PRMT5 PROM2 PROS1 PRPS1 PRPS2 PRPSAP1 PRPSAP2 PRSS1 PRSS22 PRSS23 PRSS8 PRUNE1 PSAP PSCA PSMA1 PSMA2 PSMA3 PSMA4 PSMA5 PSMA6 PSMA7 PSMB1 PSMB3 PSMB4 PSMB5 PSMB6 PSMC1 PSMC2 PSMC3 PSMC4 PSMC5 PSMC6 PSMD1 PSMD11 PSMD12 PSMD13 PSMD14 PSMD2 PSMD3 PSMD4 PSMD5 PSMD6 PSMD7 PSMD8 PSMD9 PSME1 PSME2 PSME4 PSMF1 PTER PTGDS PTGES3 PTGR1 PTGR2 PTGS2 PTN PTPRD PTPRF PTPRK PTPRM PTPRS PURA PXDN PXYLP1 PYGB PYGL QDPR QNG1 QPCT QSOX1 RAB10 RAB11B RAB13 RAB14 RAB18 RAB1A RAB1B RAB21 RAB25 RAB27A RAB27B RAB2A RAB35 RAB39B RAB3A RAB3B RAB3D RAB4A RAB4B RAB5B RAB5C RAB7A RAB8A RAB8B RABGAP1 RABGGTA RABGGTB RABL6 RAC1 RACK1 RAI14 RALA RALB RALBP1 RAN RAP1A RARRES1 RARS1 RASA1 RBBP7 RBBP9 RBP4 RCN1 RCN2 RDX REG3G REPS2 RHOA RHOC RIGI RIPK1 RMDN3 RNASE1 RNASE12 RNASE13 RNASE4 RNASE7 RNH1 RNPEP RO60 RP2 RPL10 RPL10A RPL10L RPL11 RPL12 RPL13 RPL13A RPL14 RPL15 RPL17 RPL18 RPL18A RPL21 RPL22 RPL23 RPL23A RPL26 RPL27 RPL27A RPL29 RPL3 RPL30 RPL31 RPL32 RPL35 RPL36 RPL37A RPL4 RPL5 RPL6 RPL7 RPL7A RPL8 RPL9 RPLP0 RPLP1 RPLP2 RPN1 RPN2 RPS10 RPS11 RPS12 RPS13 RPS14 RPS15A RPS16 RPS17 RPS18 RPS2 RPS20 RPS21 RPS23 RPS25 RPS26 RPS27 RPS27A RPS27L RPS29 RPS3 RPS3A RPS4X RPS4Y1 RPS5 RPS6 RPS6KA3 RPS7 RPS8 RPS9 RPSA RRBP1 RSPH6A RTCB RTN4RL1 RUVBL1 RUVBL2 RWDD1 S100A10 S100A11 S100A7 S100A8 S100A9 SAR1A SAT2 SBDS SBSPON SCCPDH SCGB1D2 SCGB2A1 SCPEP1 SCRN1 SCUBE2 SDC1 SDC2 SDC4 SDCBP SDF2L1 SDF4 SEC14L2 SEC23A SEC23B SEC31A SELENBP1 SELENOF SELENON SELENOP SEMA3B SEMA3C SEMA3D SEMA3F SEMG1 SEMG2 SEPTIN2 SEPTIN8 SERPINA1 SERPINA3 SERPINA4 SERPINA5 SERPINB6 SERPINF2 SERPING1 SERPINI1 SETD3 SETD7 SETSIP SFN SFPQ SFRP1 SFRP2 SFRP5 SH3GLB1 SHMT1 SHTN1 SIAE SIL1 SKIC8 SKP1 SLC15A2 SLC26A3 SLC39A10 SLC3A2 SLC44A4 SLIT1 SLIT2 SLIT3 SLPI SMG6 SMOC1 SMOC2 SMPD1 SMPDL3A SMPDL3B SMS SND1 SNED1 SNRPB SNRPD2 SNX1 SNX18 SNX2 SNX9 SOD1 SOD3 SORD SORL1 SORT1 SOSTDC1 SPA17 SPACA3 SPACA9 SPAG11A SPAG11B SPAG4 SPANXB1 SPANXD SPARC SPARCL1 SPATA18 SPATS2L SPCS3 SPESP1 SPINK13 SPINK2 SPINT1 SPINT3 SPINT4 SPOCK1 SPOCK2 SPOCK3 SPON2 SPR SPRING1 SPTAN1 SPTBN1 SRC SRGN SRI SRM SRP14 SRP72 SRP9 SRPK1 SRPK2 SRPRA SRRM1 SRSF1 SRSF3 SRSF4 SSBP1 SSNA1 SSR1 SSR4 SSRP1 ST13 ST14 ST3GAL1 ST6GAL1 ST6GALNAC4 ST6GALNAC6 STARD10 STAT1 STAT2 STAT3 STAU1 STEAP4 STIP1 STK11 STK24 STK39 STRADA STRAP STX12 STX3 STXBP2 SUCO SUGT1 SULT1A1 SULT2B1 SUN2 SUOX SYNCRIP SYT1 SYT7 SYTL1 SYTL4 TACC2 TAOK1 TAOK3 TAPBP TARS1 TBC1D17 TCN2 TCP1 TEKT3 TEX101 TFF3 TFG TFPI2 TGFB1 TGFB3 TGFBR3 TGM2 THBS1 THBS2 THBS3 THBS4 THSD4 TIMP1 TIMP2 TIMP3 TIMP4 TINAGL1 TIPRL TJP1 TJP2 TKFC TKTL1 TLN1 TLR2 TM9SF3 TMED10 TMED2 TMED3 TMED4 TMED5 TMED7 TMEFF2 TMEM59 TMOD3 TMPRSS2 TNC TNFSF10 TNFSF13 TOLLIP TOM1L1 TOM1L2 TOMM34 TOR1A TOR1AIP2 TOR1B TOR2A TPD52 TPD52L1 TPI1 TPM1 TPM4 TPP1 TPP2 TPST2 TPT1 TRIM25 TSG101 TSN TSTD1 TTC13 TTC17 TTC38 TTLL12 TTR TUBA1C TUBA3C TUBA4A TUBB TUBB2A TUBB4B TUBG1 TUFM TWF1 TWF2 TWSG1 TXN TXNDC12 TXNDC15 TXNDC16 TXNDC17 TXNDC5 TXNL1 TXNRD1 UAP1 UBA1 UBA3 UBA5 UBA6 UBE2D3 UBE2H UBE2L5 UBE2M UBE2N UBE2O UBE2R2 UBE2V1 UBE2Z UBR4 UBTD2 UCHL3 UFC1 UFM1 UGDH UGGT1 UGGT2 UGP2 UMPS UPF1 USO1 USP14 USP4 USP5 USP7 UXS1 VAMP8 VAPB VARS1 VCP VEGFA VEGFB VIM VLDLR VMO1 VPS26A VPS29 VPS35 VPS37C VPS4A VPS4B VSIG10L VSTM2L VTA1 VTCN1 VTN VWA1 WARS1 WASF2 WASHC1 WASHC3 WASHC4 WASHC5 WDR1 WDR44 WDR77 WFDC2 WFDC8 WIF1 WNT5A XPNPEP1 XPO1 XPO7 XRCC1 XRCC5 XYLT2 YARS1 YBX3 YWHAB YWHAE YWHAG YWHAH YWHAQ YWHAZ ZG16B ZNF766 ZPBP ZPBP2

Column: 41467_2025_63075_MOESM13_ESM.xlsx-C_EVGpro_TEAR_EV_PRO-Genes
Genes (1906): A2M ABCB6 ABCC4 ABHD14A ABHD14B ABI1 ABRACL ACADVL ACAT1 ACAT2 ACE ACO2 ACP2 ACP3 ACP5 ACR ACRBP ACSL1 ACTA2 ACTB ACTG1 ACTN1 ACTN4 ACTR1B ACTR2 ACTR3 ACTRT2 ADAM10 ADAM15 ADAM17 ADAM9 ADAMTS12 ADGRF1 ADGRG1 ADGRG6 ADGRL2 ADGRV1 ADH1C ADH5 ADH7 ADIRF ADM ADM2 ADPGK ADRM1 AFDN AGA AGL AGPAT1 AGR2 AGR3 AGRN AHCY AHCYL2 AHNAK AHNAK2 AHSG AIFM1 AIMP1 AIMP2 AK1 AKAP3 AKAP4 AKR1A1 AKR1B1 AKR7A2 ALAD ALB ALCAM ALDH16A1 ALDH1A1 ALDH1A3 ALDH1L1 ALDH3A1 ALDH3A2 ALDH7A1 ALDH9A1 ALDOA ALOX5 ALPL AMBP AMH AMY1A ANG ANGPT1 ANGPTL1 ANK2 ANO1 ANO6 ANPEP ANXA1 ANXA11 ANXA2 ANXA3 ANXA4 ANXA5 ANXA6 ANXA7 ANXA8L1 ANXA9 AP1B1 AP1G1 AP1M2 AP2A1 AP2A2 AP2B1 AP2M1 AP3D1 APCDD1L APEH APMAP APOA1 APOA2 APOA4 APOB APOBEC3A APOC1 APOC2 APOC3 APOD APOE APOF APOH APOM APP APRT AQP1 AQP3 AQP5 ARCN1 ARF3 ARF4 ARF5 ARF6 ARHGAP1 ARHGAP17 ARHGDIA ARHGDIB ARHGEF7 ARL13B ARL3 ARL8B ARPC1A ARPC1B ARPC2 ARPC3 ARPC4 ARPC5 ARPC5L ARRDC1 ARSA ASAH1 ASPH ASS1 ATAD1 ATIC ATL3 ATP1A1 ATP1B1 ATP1B3 ATP2A2 ATP2B1 ATP2B2 ATP2B4 ATP5F1A ATP5F1B ATP5F1C ATP5F1E ATP5IF1 ATP5ME ATP5MF ATP5MK ATP5PB ATP5PD ATP5PO ATP6AP1 ATP6AP2 ATP6V0C ATP6V0D1 ATP6V1A ATP6V1B2 ATP6V1E1 ATP6V1F ATP6V1G1 ATP6V1H ATP8A1 ATP8B1 ATP9A ATRN AZGP1 B2M B3GALNT1 B3GALT5 B3GAT3 B3GNT2 B3GNT7 B4GALT1 B4GALT3 B4GALT4 B4GAT1 BAG1 BAIAP2 BAIAP2L1 BANF1 BANF2 BASP1 BCAP31 BCAS1 BDH2 BKGD BLVRB BMP3 BNC2 BPIFB1 BPNT2 BROX BSG BST1 BTD BTN3A2 C19orf33 C1GALT1 C1GALT1C1 C1QA C1QB C1QC C1QTNF1 C1R C1RL C1orf116 C2 C3 C4A C4BPA C6orf120 C6orf132 CA12 CA2 CA6 CAB39 CABYR CAD CALM1 CALML3 CALML5 CALR CALU CAMK2D CAMK2G CAMP CAND1 CANT1 CANX CAP1 CAPG CAPN1 CAPN2 CAPN5 CAPNS1 CAPNS2 CAPS CAPZA1 CAPZA2 CAPZB CARD11 CARHSP1 CASK CASKIN2 CASP1 CAST CAT CBR1 CCDC186 CCDC6 CCL28 CCN1 CCN5 CCT2 CCT3 CCT4 CCT5 CCT6A CCT6B CCT7 CCT8 CD14 CD151 CD164 CD2AP CD38 CD44 CD46 CD47 CD55 CD58 CD59 CD63 CD74 CD81 CD82 CD9 CD99 CDC37 CDC42 CDC42BPB CDC5L CDCP1 CDH1 CDK14 CDSN CEACAM1 CEACAM5 CEACAM6 CEACAM7 CELSR1 CES1 CFB CFH CFL1 CFL2 CGAS CGN CHCHD3 CHI3L2 CHID1 CHMP1A CHMP1B CHMP2A CHMP2B CHMP4A CHMP4B CHST1 CHST14 CHTOP CIB1 CIRBP CKAP4 CKAP5 CKB CLCA4 CLDN1 CLDN10 CLDN3 CLDN4 CLIC1 CLIC3 CLIC4 CLIC6 CLINT1 CLIP1 CLN5 CLNS1A CLSTN1 CLTA CLTB CLTC CLU CMPK1 CNDP2 CNN2 CNOT12 CNP COCH COL18A1 COL6A1 COL9A3 COLGALT1 COMT COPA COPB1 COPB2 COPE COPG2 COPZ1 CORO1B COX16 COX4I1 COX5A COX5B COX6B1 COX6C COX7A2 COXFA4 COXFA4L3 CP CPD CPM CPNE1 CPNE3 CPQ CRABP2 CRIP1 CRIP2 CRISPLD1 CRTAP CRYAB CRYBG1 CRYZ CRYZL1 CS CSNK2A1 CSNK2A2 CSNK2B CSRP1 CST1 CST2 CST3 CST4 CST5 CST6 CSTA CSTB CTBS CTNNA1 CTNNB1 CTNND1 CTPS1 CTSA CTSB CTSC CTSD CTSF CTSG CTSH CTSL CTSS CTSV CTSZ CTTN CUL1 CUTA CXADR CXCL10 CXCL17 CYB561 CYB5B CYB5R1 CYBRD1 CYC1 CYCS CYFIP1 DAG1 DARS1 DBI DBNL DCD DCTN1 DCTN2 DCXR DDAH2 DDB1 DDOST DDT DDX1 DDX17 DDX23 DDX3X DDX60 DECR1 DEFA1 DENND4A DERA DGKA DHRS1 DHRS9 DHRSX DHX9 DIAPH2 DIPK2A DKC1 DKK4 DLD DLG1 DLST DMBT1 DNAJA1 DNAJA2 DNAJB1 DNAJB11 DNAJB9 DNAJC3 DNAJC5 DNER DNM2 DNPEP DOCK7 DOCK9 DPP4 DPY19L2 DPYSL3 DSC1 DSC2 DSC3 DSG1 DSG2 DSP DSPP DSTN DTX3L DYNC1H1 DYNC1I2 DYNC1LI1 DYNC1LI2 DYNLL1 DYNLL2 DYNLRB1 ECHDC1 ECHS1 ECI1 ECPAS EDA EDDM3B EDN3 EEA1 EEF1A1 EEF1B2 EEF1D EEF1E1 EEF1G EEF2 EFCAB8 EFEMP2 EFHD2 EFR3A EFTUD2 EGFR EHD1 EHD4 EIF3A EIF3B EIF3CL EIF3D EIF3E EIF3F EIF3G EIF3H EIF3I EIF3K EIF3L EIF3M EIF4A1 EIF4G1 EIF4H EIF5A EIF6 ELAPOR1 ELN ELOB ELSPBP1 EML2 EML4 ENO1 ENPP3 ENSA ENTPD3 ENTPD6 EPB41L1 EPCAM EPHA1 EPHA2 EPHA7 EPHX1 EPHX2 EPPK1 EPRS1 EPS15L1 EPS8 EPS8L1 EPS8L2 ERAP1 ERAP2 ERBB2 ERC1 ERH ERICH5 ERLIN2 ERO1A ERO1B ERP29 ERP44 ESD ESYT2 ETF1 ETFA ETFB EVPL EWSR1 EXOC1 EXOC2 EXOC3 EXOC4 EXOC5 EXOC6 EXOC7 EXOC8 EXT2 EXTL2 EZR F11R F2 F3 F5 FABP5 FAM120A FAM171A1 FAM20A FAM20B FAM3B FAM3C FAM3D FARP2 FAS FASN FAT1 FAT2 FAT4 FBL FBLN2 FBP1 FBP2 FDPS FGA FGB FGFBP1 FGG FH FIS1 FKBP15 FKBP1A FKBP4 FKRP FLG FLG2 FLNA FLNB FLOT1 FLOT2 FMOD FN1 FNBP1L FOLH1 FOLR1 FOXRED2 FREM3 FRK FTH1 FUCA1 FUCA2 FURIN FUS FUT6 FUT8 FXYD3 G6PD GAA GAL3ST4 GALNT1 GALNT10 GALNT16 GALNT2 GALNT3 GALNT4 GALNT5 GALNT6 GALNT7 GANAB GAPDH GAPDHS GAS6 GBA1 GBE1 GC GCA GCC2 GCNT2 GCNT3 GDF11 GDF5 GDI1 GDI2 GDPD3 GFPT1 GFUS GGCT GGT1 GGT6 GGTA1 GIPC1 GIT1 GK GK3 GLA GLCE GLG1 GLIPR2 GLO1 GLOD4 GLRX GLT8D1 GLTP GLUD1 GLUL GM2A GMDS GMPPA GMPPB GMPR2 GNA11 GNA13 GNA15 GNAI1 GNAI2 GNAI3 GNAQ GNAS GNB1 GNB2 GNB4 GNG12 GNG5 GNG7 GNPTAB GNPTG GOLGA4 GOLM1 GOT1 GOT2 GPD1L GPD2 GPHN GPI GPR84 GPRC5A GPRC5B GPRC5C GPX1 GPX3 GPX4 GRB2 GREM2 GRN GRSF1 GSN GSR GSS GSTK1 GSTM3 GSTO1 GSTP1 GTF2I GYG1 GYS1 H1-0 H1-10 H1-2 H1-3 H1-4 H1-5 H2AC21 H2AC4 H2AZ1 H2BC1 H2BC11 H2BC12 H3C1 H4C1 H6PD HACL2 HADHA HADHB HAPLN3 HBA1 HBB HCAR3 HCK HDLBP HEBP1 HEBP2 HECTD3 HEXA HEXB HINT1 HINT3 HK1 HLA-A HLA-B HLA-C HLA-DRA HLA-DRB1 HLA-E HNRNPA0 HNRNPA1 HNRNPA2B1 HNRNPA3 HNRNPC HNRNPD HNRNPDL HNRNPH1 HNRNPH3 HNRNPK HNRNPL HNRNPM HNRNPR HNRNPU HNRNPUL1 HNRNPUL2 HOMER2 HP HP1BP3 HPRT1 HPX HRAS HS3ST1 HS3ST3B1 HS6ST1 HS6ST3 HSBP1 HSD17B10 HSD17B4 HSP90AA1 HSP90AB1 HSP90B1 HSPA13 HSPA1A HSPA2 HSPA4L HSPA5 HSPA8 HSPA9 HSPB1 HSPD1 HSPE1 HSPG2 HTN3 HTRA1 HYOU1 IARS1 IDH1 IDH2 IFI16 IFITM1 IFNE IGF2R IGFBP7 IL19 IL1RN IMMT IMPDH2 INPPL1 INSR IPO7 IQGAP1 IST1 ITFG1 ITGA2 ITGA3 ITGA6 ITGAV ITGB1 ITGB6 ITGBL1 ITM2A ITM2B IVL IZUMO4 JCHAIN JUP KHSRP KIAA0319L KIAA1217 KIF13B KIF21A KIF5B KIT KLC1 KLC2 KLK3 KNG1 KPNB1 KPRP KRAS KREMEN2 KRT1 KRT10 KRT13 KRT14 KRT15 KRT16 KRT17 KRT18 KRT19 KRT2 KRT23 KRT3 KRT4 KRT5 KRT6A KRT6B KRT6C KRT7 KRT74 KRT75 KRT76 KRT78 KRT8 KRT80 KRT9 KSR1 KTN1 LACRT LAMB2 LAMC1 LAMP1 LAMP2 LAP3 LARGE1 LARS1 LASP1 LCN1 LCN2 LDHA LDHB LDHC LFNG LGALS1 LGALS3 LGALS3BP LGALS8 LGALS9 LGALS9B LHFPL2 LIMA1 LIMK1 LIN7C LIPH LITAF LLGL2 LMAN1 LMAN2 LMNA LMO7 LOC102724971 LOXL4 LPO LRG1 LRIG1 LRIG3 LRP11 LRP1B LRP6 LRRC26 LRRC57 LRRC59 LRRFIP1 LSR LTA4H LTBP1 LTF LUC7L2 LXN LYN LYPD2 LYPLA1 LYPLA2 LYPLAL1 LYZ MACROH2A1 MACROH2A2 MAN1A1 MAN1A2 MAN1C1 MAN2A1 MAN2B2 MANBA MAOA MAP4K1 MAP4K4 MAPK1 MAPK15 MAPK3 MAPK9 MAPRE1 MARCKS MARK2 MAST4 MATN4 MBTPS1 MCFD2 MDH1 MDH2 MDK MELTF MESD METRN METRNL MFGE8 MGAM2 MGAT1 MGAT2 MGAT4A MGAT4B MGAT5 MGLL MGP MIA3 MIF MINPP1 MLEC MME MOB1B MOGS MPO MPP7 MPST MRE11 MSLN MSN MSRA MT2A MTAP MTHFD1 MTPN MUC1 MUC4 MUC5AC MUC5B MUC7 MUCL1 MVB12A MVP MX1 MYBPC2 MYCBP MYCBP2 MYDGF MYH10 MYH11 MYH14 MYH9 MYL12B MYL6 MYO18A MYO1B MYO1C MYO1D MYO1E MYO5B MYO5C MYO6 MYOF MYOM1 MYRF NAE1 NAGLU NAMPT NANS NAP1L4 NAPA NAPG NAPRT NARS1 NCALD NCCRP1 NCKAP1 NCSTN NDRG1 NDRG2 NDST1 NDST2 NDUFA7 NDUFAF7 NDUFB11 NDUFB5 NDUFS1 NEB NEBL NECTIN2 NECTIN4 NEO1 NEU1 NHERF1 NHERF2 NIBAN1 NIBAN2 NMB NME1 NME3 NOMO3 NONO NOP10 NOSTRIN NPC2 NPEPPS NPM1 NPNT NPTN NSF NT5C1B NT5C2 NT5E NTN1 NTN3 NTN4 NUCB1 NUCB2 NUCKS1 NUCLEOLIN NUDC NUDT5 NUDT9 NUMA1 NUP210 NUTF2 OAF ODF1 ODF2 OPA1 OPRPN ORM1 OS9 OSTF1 OTUB1 P3H1 P3H4 P4HB PA2G4 PABPC1 PABPC4 PACSIN2 PACSIN3 PAEP PAFAH1B1 PAFAH1B2 PAG1 PAICS PALS1 PAM PANK1 PARK7 PARP4 PARP9 PATJ PCBP1 PCBP2 PCDH1 PCDHGA10 PCDHGB4 PCDHGB7 PCMT1 PCYOX1 PDCD10 PDCD4 PDCD6 PDCD6IP PDGFA PDGFC PDHB PDIA3 PDIA4 PDIA6 PDLIM1 PDLIM2 PDLIM5 PDZK1IP1 PEA15 PEBP1 PEBP4 PEF1 PFKFB4 PFKL PFKP PFN1 PFN2 PGAM1 PGD PGK1 PGK2 PGLS PGM1 PGRMC1 PHACTR2 PHB1 PHB2 PHGDH PHKB PHLDA3 PHPT1 PI3 PI4KA PIBF1 PIGR PIP PIP4K2B PITPNA PKM PKP1 PKP3 PLA2G2A PLA2R1 PLCB1 PLCB3 PLCH1 PLD1 PLD3 PLEC PLEKHB2 PLIN3 PLOD1 PLOD2 PLOD3 PLP2 PLS1 PLS3 PLSCR1 PLTP PLXNA2 PLXNB2 PLXNB3 PMM2 PODXL POF1B POFUT2 POLR2C POMGNT1 PON1 PON2 PON3 POTEI PPA1 PPA2 PPFIA2 PPIA PPIB PPIC PPL PPM1L PPP1CA PPP1CB PPP1CC PPP1R13L PPP2CA PPP2R1A PPP2R2A PPP3CA PPP3R1 PPT1 PRDX1 PRDX2 PRDX3 PRDX4 PRDX5 PRDX6 PRELP PRKAR2A PRKCD PRKCSH PRKDC PROM1 PROM2 PRPF19 PRPF8 PRPS2 PRPSAP2 PRR27 PRR4 PRSS1 PRSS23 PRSS8 PRXL2A PSAP PSAT1 PSMA1 PSMA2 PSMA3 PSMA4 PSMA5 PSMA6 PSMA7 PSMB1 PSMB4 PSMB6 PSMB7 PSMB8 PSMC1 PSMC2 PSMC3 PSMC4 PSMC5 PSMC6 PSMD1 PSMD10 PSMD11 PSMD13 PSMD14 PSMD2 PSMD4 PSMD6 PSMD7 PSMD9 PSME1 PSME2 PTBP1 PTBP2 PTGES PTGES3 PTGFRN PTGR1 PTK7 PTMA PTN PTPA PTPRA PTPRC PTPRF PTPRJ PTPRS PTRHD1 PTTG1IP PURA PWP1 PYCR3 PYGB PYGL QDPR QSOX1 RAB10 RAB11A RAB14 RAB17 RAB18 RAB1A RAB1B RAB21 RAB25 RAB27A RAB27B RAB2A RAB31 RAB33B RAB35 RAB37 RAB3D RAB5A RAB5B RAB5C RAB6A RAB7A RAB8A RAB9A RAC1 RAC2 RACK1 RAD23B RAD50 RAE1 RAI14 RALA RALB RALGAPA2 RALGAPB RALY RAN RAP1A RAP2B RARRES1 RARS1 RASAL1 RBBP9 RBX1 RCN1 RCN2 RDX REEP5 REG3G RHBDF2 RHOA RHOC RHOD RHOG RMDN3 RNASE4 RNASET2 RNH1 RNPEP ROCK1 ROCK2 ROPN1B RP2 RPL10 RPL10A RPL11 RPL12 RPL13 RPL13A RPL14 RPL15 RPL17 RPL18 RPL18A RPL19 RPL21 RPL22 RPL23 RPL23A RPL24 RPL26 RPL26L1 RPL27 RPL27A RPL28 RPL29 RPL3 RPL30 RPL31 RPL32 RPL34 RPL35 RPL35A RPL36 RPL36A RPL36AL RPL38 RPL39 RPL4 RPL5 RPL6 RPL7 RPL7A RPL8 RPL9 RPLP0 RPLP1 RPLP2 RPN1 RPN2 RPS10 RPS11 RPS12 RPS13 RPS14 RPS15 RPS15A RPS16 RPS17 RPS18 RPS19 RPS2 RPS20 RPS21 RPS23 RPS24 RPS25 RPS26 RPS27 RPS27A RPS28 RPS29 RPS3 RPS3A RPS4X RPS5 RPS6 RPS7 RPS8 RPS9 RPSA RRAS RRAS2 RRBP1 RTCB RTRAF RUVBL1 RUVBL2 S100A1 S100A10 S100A11 S100A12 S100A13 S100A14 S100A16 S100A4 S100A6 S100A8 S100A9 S100P SAA1 SAA4 SACM1L SAMHD1 SAR1A SAXO4 SBDS SCAMP1 SCAMP2 SCAMP3 SCARB2 SCCPDH SCEL SCGB1D1 SCGB1D2 SCGB2A1 SCGB2A2 SCIN SCP2 SCPEP1 SCRG1 SCRN1 SDC1 SDC4 SDCBP SDCBP2 SDF4 SDHA SDHB SEC13 SEC22B SEC31A SEC61A1 SEC61B SELENBP1 SELENOF SELENON SEMA3E SEMA3G SEMG1 SEMG2 SEPTIN10 SEPTIN2 SEPTIN6 SEPTIN7 SEPTIN8 SEPTIN9 SERBP1 SERPINA1 SERPINA3 SERPINB1 SERPINB3 SERPINB5 SERPINB6 SERPINF1 SERPING1 SERPINI1 SETSIP SFN SFPQ SFRP1 SGTA SH2D4A SH3BGRL SH3BGRL3 SH3BP4 SH3GL1 SH3GLB2 SHANK2 SHISA4 SHMT1 SHTN1 SIL1 SIRPA SKIC2 SKP1 SLC12A2 SLC13A2 SLC14A1 SLC15A2 SLC16A7 SLC1A5 SLC25A11 SLC25A12 SLC25A24 SLC25A3 SLC25A31 SLC25A4 SLC25A5 SLC25A6 SLC2A3 SLC2A5 SLC31A1 SLC34A2 SLC38A10 SLC3A2 SLC44A1 SLC44A2 SLC5A1 SLC5A8 SLC6A14 SLC9A1 SLCO2A1 SLIT2 SLIT3 SLK SLPI SLTM SMAGP SMC1A SMC3 SMIM20 SMPD1 SMPDL3A SMPDL3B SMR3B SNAP23 SNCG SND1 SNRNP200 SNRPD1 SNRPD2 SNRPF SNU13 SNX12 SNX2 SNX3 SNX6 SNX9 SOD1 SOD2 SOD3 SORD SORL1 SORT1 SOSTDC1 SPACA3 SPACA9 SPACDR SPANXB1 SPARCL1 SPCS3 SPINK2 SPINT1 SPINT2 SPOCK1 SPOCK3 SPPL2A SPRR1A SPRR1B SPRR2E SPRR3 SPTAN1 SPTBN1 SPTBN2 SQOR SRI SRP14 SRP68 SRP72 SRP9 SRPRA SRSF1 SRSF3 SRSF4 SRSF7 SRSF9 SSBP1 SSH3 SSR1 SSR4 ST13 ST14 ST3GAL1 ST3GAL4 ST3GAL6 ST6GALNAC6 STARD10 STAT1 STAU1 STEAP4 STIM1 STIP1 STK24 STK26 STK39 STOM STRBP STT3A STX12 STX3 STX4 STX7 STXBP2 STXBP3 SUCLG1 SUCLG2 SULF2 SUMF2 SUMO3 SUPT16H SURF4 SVIP SYNCRIP SYNGR1 SYNGR2 SYPL1 SYTL1 TACSTD2 TAGLN2 TALDO1 TAOK3 TAP2 TAPBP TARDBP TARS1 TATDN1 TAX1BP3 TBCA TC2N TCN1 TCN2 TCP1 TECR TERF1 TES TESC TF TFF1 TFF3 TFG TFRC TGFB2 TGFBR3 TGM1 TGM2 TGM4 TGOLN2 THBS1 THSD4 TIMP1 TIMP2 TINAGL1 TJP2 TJP3 TKT TLE4 TLN1 TLR2 TM2D1 TM9SF2 TM9SF3 TMA7 TMBIM1 TMC5 TMED10 TMED2 TMED4 TMED5 TMED7 TMED9 TMEM109 TMEM59 TMEM63A TMOD3 TMPRSS2 TMPRSS4 TMSB4X TMT1A TMX1 TMX3 TNFSF10 TNFSF13 TOLLIP TOM1 TOM1L1 TOMM22 TOMM70 TOP1 TOR1A TOR1AIP1 TOR1AIP2 TOR1B TOR2A TOR3A TPD52 TPD52L1 TPI1 TPM3 TPM4 TPP1 TPPP TPPP3 TPR TPST2 TPT1 TRAPPC2L TRAPPC3 TRAPPC6B TRIM16 TRIM25 TRIM26 TRIM29 TRIOBP TSC22D1 TSG101 TSGA10 TSKU TSN TSPAN1 TSPAN13 TSPAN14 TSPAN3 TSPAN31 TSPAN6 TSPAN8 TSTD1 TTC13 TTC17 TTK TTR TTYH3 TUBA1A TUBA3C TUBA4A TUBB TUBB2A TUBB4B TUBB6 TUFM TWF1 TXN TXNDC16 TXNDC17 TXNDC5 TYMP U2AF2 UACA UBA1 UBE2I UBE2L5 UBE2M UBE2N UBE2V1 UBL3 UBR4 UCHL5 UFM1 UGGT1 UGGT2 UGP2 UMAD1 UNC93B1 UPK1B UPK3BL1 UQCR10 UQCRB UQCRC1 UQCRC2 USO1 USP9Y UTRN UXS1 VAC14 VAMP2 VAMP8 VAPA VARS1 VASP VAT1 VCL VCP VDAC1 VDAC2 VDAC3 VIM VMO1 VNN2 VPS11 VPS13C VPS25 VPS28 VPS35 VPS36 VPS37B VPS4A VPS4B VSIG10L VSIR VSNL1 VTA1 VTCN1 VTN VWA1 VWA2 WARS1 WASF2 WBP2 WDR1 WDR26 WDR77 WDR81 WFDC2 XPNPEP1 XRCC5 XYLT1 XYLT2 YBX1 YBX3 YES1 YWHAB YWHAE YWHAG YWHAH YWHAQ YWHAZ ZG16B ZNF185 ZNF91 ZPBP ZRANB3
